Paper: PMC12772123
Gene lists read by software from the paper's tables and supplementary files (Rummagene). Names were converted to human gene symbols, whatever the organism studied; row order is not kept.

Column: pr5c00980_si_004.xlsx-supplementary_Table_pancreatic-This_supplementary_table_contains_the_cell-type-specific_markers_derived_from_deconvolution_of_CPTAC_PDAC_proteomics_data
Genes (123): OGN, CRTAP, MUC5B, EDIL3, PARVG, SMG9, LOXL2, TRPS1, AADAC, PHLDB1, AFAP1, PODN, ACSS1, DENND4A, ANLN, SEPTIN6, SH2D1A, ITGA5, SCP2, LY6D, UHRF1, FKBP9, TNS1, SFRP4, KRT6A, MET, EEFSEC, SNX1, NT5E, CCN1, CD93, PRELP, C8B, SAMHD1, MSLN, COL6A2, MGLL, MDK, NUP93, FNBP1, EML4, COL10A1, GFUS, PPP1R13L, DPYSL2, GPX8, UACA, SLPI, NDRG1, SORBS1, FN1, EXT2, ALDH1A1, COL14A1, ITGAV, TIMP3, FHL1, FBLN5, COL8A1, HCLS1, ACOT11, MYH10, GNG12, MFAP4, PALM2AKAP2, FRAS1, NT5DC1, FZD1, HELZ2, AGFG2, WDHD1, IL1RAP, COL11A1, HPGDS, KRT17, CYB5A, CPZ, RBMS3, PCSK5, GNPDA2, ITGB4, BAG2, MAP2, LTBP3, THSD4, PDCD4, ARAP1, HTRA1, BMP1, PRKCB, FLT1, ADAMTSL2, GSTA2, COL1A2, IQGAP2, GIMAP7, COL6A1, ADH1B, TPD52, ENPP1, H3C1, GPX3, KPNA2, CDH11, LTBP4, SPRR1B, MSI1, TRIO, PTGDS, MRPL34, COL5A2, MUC16, KRT75, RBM47, BICD2, DDAH2, MCF2L, FBN1, RSU1, NOSTRIN, AIF1, LTBP2, SEPSECS
